Paper: PMC12813064
Source: Rummagene, which extracts columns of genes from supplementary tables. Genes are given as human symbols even where the study used another organism, and not in the table's order.

Column: fpsyt-16-1678780.nxml-Table_2-Cytokine_pg_mL; fpsyt-16-1678780.nxml-Table_3-Cytokine_pg_mL
Genes (6): IL10, IL17A, IL2, IL27, IL4, IL6
